Paper: PMC12417778 (part 1 of 3)
Gene lists read by software from the paper's tables and supplementary files (Rummagene). Names were converted to human gene symbols, whatever the organism studied; row order is not kept.

Column: ADHM-14-0-s003.xlsx-Tab_1_-_Cluster_1-Unnamed_0
Genes (20): C11orf96, CDO1, CHI3L1, CHI3L2, FBXO2, JUND, MMP7, NAMPT, PCOLCE2, SCRG1, SERPINA1, SERPINA3, SERPINA5, SERPINE2, SLPI, SOD3, SRGN, TIMP4, TNFAIP6, TPT1

Column: ADHM-14-0-s003.xlsx-Tab_1_-_Cluster_1-SYMBOL
Genes (21): C11orf96, CDO1, CHI3L1, CHI3L2, FBXO2, JUND, MMP7, NAMPT, PCOLCE2, SCRG1, SERPINA1, SERPINA3, SERPINA5, SERPINE2, SLPI, SOD2, SOD3, SRGN, TIMP4, TNFAIP6, TPT1

Column: ADHM-14-0-s003.xlsx-Tab_2_-_Cluster_2-Unnamed_0
Genes (26): AKR1C1, APLP2, CCN5, CD99, CHI3L1, CHI3L2, CLU, COLEC12, DCN, FCGRT, FTH1, GEM, GLIPR1, GYPC, ISLR, LAMP2, LRRN4CL, MAFB, MSMP, PDPN, PLAC9, PLTP, S100A10, SELENOP, SOD3, TIMP2

Column: ADHM-14-0-s003.xlsx-Tab_2_-_Cluster_2-SYMBOL
Genes (25): APLP2, CCN5, CD99, CHI3L1, CHI3L2, CLU, COLEC12, DCN, FCGRT, FTH1, GEM, GLIPR1, GYPC, ISLR, LAMP2, LRRN4CL, MAFB, MSMP, PDPN, PLAC9, PLTP, S100A10, SELENOP, SOD3, TIMP2

Column: ADHM-14-0-s003.xlsx-Tab_4_-_Cluster_4-Unnamed_0
Genes (56): ADAM12, ASPN, BGN, C1QTNF3, C1QTNF5, CALD1, CILP2, COL11A1, COL12A1, COL1A1, COL1A2, COL3A1, COL5A1, COL5A2, COL8A1, COL8A2, COMP, COPZ2, CSRP2, CTHRC1, DPT, ELN, FBN1, FMOD, FNDC1, GALNT1, GXYLT2, IGFBP7, ITGA11, LOXL1, LRRC15, MARCKS, MFRP, MXRA5, NREP, OSTC, PALLD, PLOD2, PMEPA1, PPIC, PRELP, PXDN, SERPINH1, SERTAD4, SPARC, SPON1, SSR3, TAGLN, THBS1, THBS2, THBS3, THY1, TIMP3, TPM1, VCAN, WNK1

Column: ADHM-14-0-s003.xlsx-Tab_4_-_Cluster_4-SYMBOL
Genes (57): ADAM12, ASPN, BGN, C1QTNF3, C1QTNF5, CALD1, CILP2, COL11A1, COL12A1, COL1A1, COL1A2, COL3A1, COL5A1, COL5A2, COL8A1, COL8A2, COMP, COPZ2, CSRP2, CTHRC1, DPT, ELN, FBN1, FMOD, FNDC1, GALNT1, GXYLT2, IGFBP7, ITGA11, LOXL1, LRRC15, MARCKS, MFRP, MXRA5, NBL1, NREP, OSTC, PALLD, PLOD2, PMEPA1, PPIC, PRELP, PXDN, SERPINH1, SERTAD4, SPARC, SPON1, SSR3, TAGLN, THBS1, THBS2, THBS3, THY1, TIMP3, TPM1, VCAN, WNK1

Column: ADHM-14-0-s003.xlsx-Tab_5_-_Cluster_5-Unnamed_0; ADHM-14-0-s003.xlsx-Tab_5_-_Cluster_5-SYMBOL
Genes (17): ANKH, ASNS, COL15A1, CXCL14, EIF2S2, ENPP1, KCNN4, LMO7, MEF2C, PHGDH, PSAT1, RAMP1, S100A13, SLC20A1, SLC29A1, SULF1, UNC5B

Column: ADHM-14-0-s003.xlsx-Tab_6_-_hACs_markers-Cluster_Markers; ADHM-14-0-s003.xlsx-Tab_6_-_hACs_markers-The_following_table_list_markers_of_clusters_1_to_5_that_were_previously_identified_as_markers_of_chondrocytes_subpopulations_in_human_cartilage
Genes (28): AKR1C1, ASNS, ASPN, CHI3L1, COL11A1, COL15A1, COL1A1, COL1A2, COL3A1, COL5A1, DPT, FBN1, IGFBP7, LRRC15, MARCKS, MEF2C, MXRA5, OSTC, PLTP, PPIC, SERPINH1, SLC20A1, SULF1, TAGLN, THBS3, THY1, TNFAIP6, TPM1

Column: ADHM-14-0-s002.xlsx-Bulk_Single_culture_st_vs_dyn-GeneId
Genes (457): A1BG, ABHD14A, ACTA2, ACTG1, ACTG2, ACVR1C, ADAM12, ADAMTS1, ADAMTS12, ADAMTS14, ADAMTS6, ADM, AHR, AK1, AKR1B1, AKR1C2, AKT1, ALDH6A1, ANG, ANGPTL4, ANGPTL7, ANKRD37, APOE, AQP1, ARC, ARHGAP18, ARID5A, ARRDC3, ASGR1, ASNS, ASPM, ATF3, ATF4, ATOH8, AVIL, BAALC, BCL2A1, BHLHE40, BMP4, BORCS8, BRD2, BTG2, C1QL1, C1QTNF1, C2CD4A, C2CD4B, C3orf52, CADM1, CAPN6, CAPS, CBS, CBX4, CCDC112, CCL7, CCN2, CCN3, CCN6, CCNB1, CD74, CD79B, CD83, CD9, CDKN2C, CDKN3, CDO1, CENPE, CENPF, CFD, CH25H, CHAD, CHI3L2, CHST6, CIMAP1B, CITED2, CKAP2, CKB, CLCF1, CLDN7, CLEC3B, CLIC3, CLU, CNFN, CNPY2, CNPY3, COL11A1, COL13A1, COL1A1, COL5A1, COL5A3, COL6A1, COL6A2, COL6A3, COL7A1, COL9A2, CP, CPB1, CREB5, CRELD1, CRIP1, CRTAC1, CRY2, CRYAB, CRYGS, CST6, CTSH, CX3CL1, CYS1, CYTL1, DAPL1, DENND3, DEPP1, DGCR6, DHRS3, DPT, DUSP15, EHD4, EPHX2, EZH2, FAAH, FADS2, FAM117A, FAM180A, FBXO2, FGF2, FGFBP2, FIBIN, FLNA, FOS, FOSL1, FOXC2, FRZB, FSCN3, FUCA1, FXYD1, FXYD2, FXYD6, FXYD6-FXYD2, FYB1, FZD1, GADD45G, GAL3ST4, GAS6, GCH1, GCHFR, GCNA, GDF15, GDNF, GGT5, GJB2, GPC4, GPRC5A, GPX3, GRP, GSTO2, GUCY1B1, H1-1, H1-2, H1-5, H2AC20, H2AX, H2AZ1, H4C3, HAAO, HAS2, HES1, HEXIM1, HHAT, HHIPL2, HILPDA, HLA-DMA, HLA-DPA1, HMOX1, HOPX, HSPA1A, HSPA1B, HSPH1, IER2, IER5L, IFI27, IFI30, IFI44L, IFI6, IFIT1, IFIT3, IFITM1, IFITM10, IGDCC4, IGF1, IGFBP2, IGFBP7, IKZF4, IL11, IL6R, INTS2, IQCN, IRF1, IRF7, IRX3, ISG15, ISG20, ISM1, ISYNA1, ITGAV, ITM2A, ITM2B, ITPKC, KANK1, KCNMA1, KCTD15, KIF18A, KIF26B, KLHL15, KLRD1, KRT17, KRT8, LCTL, LDLRAD4, LGALS1, LGI2, LIF, LIMCH1, LOC102724560, LOXL4, LRIF1, LY6K, LYNX1, LZTS1, MAD2L1, MALL, MAPK11, MATN3, MAZ, MEDAG, MEGF10, MEGF6, MEX3B, MFAP5, MFSD2A, MGME1, MGP, MGST1, MIA, MICAL2, MIDEAS, MKNK2, MLF1, MME, MMP11, MMP13, MMP14, MMP23B, MMP3, MSMP, MT1E, MT1F, MT1G, MT1M, MT1X, MTCL1, MTHFD2L, MX1, MYH9, MYL9, MYLIP, MYLK, NABP1, NEDD9, NFATC2, NHSL2, NHSL3, NIBAN2, NINJ1, NPC2, NPR3, NPW, NQO1, NR2F1, NRG1, NT5DC2, NTM, NTRK2, NUSAP1, NXF1, NXT1, OLFML2A, OXTR, PAK3, PCK2, PCOLCE2, PDE4B, PDE4D, PDGFRB, PDK1, PDLIM3, PENK, PER2, PGAM2, PGAM4, PHGDH, PIM3, PIR, PLEKHG2, PLEKHG5, PLGLB1, PLK2, PLPP1, PLPP5, PM20D2, PODN, POLG2, POLN, POLR2J3, POSTN, PPP1R3C, PRC1, PRELP, PRG4, PROCR, PRR4, PRRG4, PRSS35, PRXL2A, PSAT1, PTER, PTGER4, PTGES, PTGIS, PTPN22, PTTG1, PXYLP1, QPCT, RAB3B, RABGAP1, RAC3, RAET1G, RAMP2, RANBP3L, RASD1, RBM3, RBP4, RELT, RGPD3, RGPD4, RIPK2, RPL17, RPL36A, RPL36A-HNRNPH2, RPL37, RPL39, RPS21, RPS27, RPS29, RRAD, RSPO3, RSRP1, RUNX2, S100A1, S100A2, S100B, SAMD11, SAMD9, SCARF2, SCML1, SCN1B, SCRG1, SELENBP1, SELENON, SEMA4A, SEMA5A, SEMA7A, SERPINA1, SERPINA3, SERPINA5, SERPINE2, SERPINI1, SERTAD1, SFRP1, SFRP2, SGK1, SH3PXD2A, SHMT2, SLC16A4, SLC1A3, SLC1A5, SLC20A1, SLC25A44, SLC2A4RG, SLC38A3, SLC5A3, SLC6A9, SLC7A11, SMKR1, SMOC2, SMYD3, SNRNP35, SOCS1, SOD3, SORCS2, SOX11, SOX5, SOX9, SPAG4, SPINT2, SPOCD1, SPRYD4, SPSB1, SREBF2, SRGN, SRPX2, SRSF5, ST8SIA1, STAB1, STC2, STEAP3, STK17B, STMN3, STXBP5, SVEP1, SYT7, TAGLN, TBC1D10A, TCTA, TENT5C, TFPI, TGFBI, TLE4, TMEM100, TMEM158, TMEM255B, TMEM26, TMEM50B, TNFAIP6, TNFAIP8, TNFRSF11B, TNFRSF18, TNFRSF19, TPM2, TPX2, TRAF5, TRIB3, TRIM47, TSPAN6, TSPAN9, TSTD1, TTYH3, TUBB3, TXNIP, TYMS, UCHL1, UQCC5, VAMP8, WDR83OS, WNT7B, WWTR1, ZFP36, ZNF136, ZNF608

Column: ADHM-14-0-s002.xlsx-Bulk_Single_culture_st_vs_dyn-Symbol
Genes (464): A1BG, ABHD14A, ACTA2, ACTG1, ACTG2, ACVR1C, ADAM12, ADAMTS1, ADAMTS12, ADAMTS14, ADAMTS6, ADM, AHR, AK1, AKR1B1, AKR1C2, AKT1, ALDH6A1, ANG, ANGPTL4, ANGPTL7, ANKRD37, APOE, AQP1, ARC, ARHGAP18, ARID5A, ARRDC3, ASGR1, ASNS, ASPM, ATF3, ATF4, ATOH8, AVIL, B2M, BAALC, BCL2A1, BHLHE40, BMP4, BORCS8, BRD2, BTG2, C1QL1, C1QTNF1, C2CD4A, C2CD4B, C3orf52, CADM1, CAPN6, CAPS, CBS, CBX4, CCDC112, CCL7, CCN2, CCN3, CCN6, CCNB1, CD74, CD79B, CD83, CD9, CDKN2C, CDKN3, CDO1, CENPE, CENPF, CFD, CH25H, CHAD, CHI3L2, CHST6, CIMAP1B, CITED2, CKAP2, CKB, CLCF1, CLDN7, CLEC3B, CLIC3, CLU, CNFN, CNPY2, CNPY3, COL11A1, COL13A1, COL1A1, COL5A1, COL5A3, COL6A1, COL6A2, COL6A3, COL7A1, COL9A2, CP, CPB1, CREB5, CRELD1, CRIP1, CRTAC1, CRY2, CRYAB, CRYGS, CST6, CTSH, CX3CL1, CYS1, CYTL1, DAPL1, DENND3, DEPP1, DGCR6, DHRS3, DPT, DUSP15, EHD4, EPHX2, EZH2, FAAH, FADS2, FAM117A, FAM180A, FBXO2, FGF2, FGFBP2, FIBIN, FLNA, FOS, FOSL1, FOXC2, FRZB, FSCN3, FUCA1, FXYD1, FXYD2, FXYD6, FXYD6-FXYD2, FYB1, FZD1, GADD45G, GAL3ST4, GAS6, GCH1, GCHFR, GCNA, GDF15, GDNF, GGT5, GJB2, GPC4, GPRC5A, GPX3, GRP, GSTO2, GUCY1B1, H1-1, H1-2, H1-5, H2AC18, H2AC20, H2AX, H2AZ1, H4C3, HAAO, HAS2, HES1, HEXIM1, HHAT, HHIPL2, HILPDA, HLA-DMA, HLA-DPA1, HMOX1, HOPX, HSPA1A, HSPA1B, HSPH1, IER2, IER5L, IFI27, IFI30, IFI44L, IFI6, IFIT1, IFIT3, IFITM1, IFITM10, IGDCC4, IGF1, IGFBP2, IGFBP7, IKZF4, IL11, IL6R, INTS2, IQCN, IRF1, IRF7, IRX3, ISG15, ISG20, ISM1, ISYNA1, ITGAV, ITGB2, ITM2A, ITM2B, ITPKC, KANK1, KCNMA1, KCTD15, KIF18A, KIF26B, KLHL15, KLRD1, KRT17, KRT8, LCTL, LDLRAD4, LGALS1, LGI2, LIF, LIMCH1, LOXL4, LRIF1, LY6K, LYNX1, LZTS1, MAD2L1, MALL, MAPK11, MATN3, MAZ, MEDAG, MEGF10, MEGF6, MEX3B, MFAP5, MFSD2A, MGME1, MGP, MGST1, MIA, MICAL2, MICOS10-NBL1, MIDEAS, MKNK2, MLF1, MME, MMP11, MMP13, MMP14, MMP23B, MMP3, MSMP, MT1E, MT1F, MT1G, MT1M, MT1X, MTCL1, MTHFD2L, MX1, MYH9, MYL9, MYLIP, MYLK, NABP1, NEDD9, NFATC2, NHSL2, NHSL3, NIBAN2, NINJ1, NPC2, NPM1, NPR3, NPW, NQO1, NR2F1, NRG1, NT5DC2, NTM, NTRK2, NUSAP1, NXF1, NXT1, OLFML2A, OXTR, PAK3, PCK2, PCOLCE2, PDE4B, PDE4D, PDGFRB, PDK1, PDLIM3, PENK, PER2, PGAM2, PGAM4, PHGDH, PIM3, PIR, PLEKHG2, PLEKHG5, PLGLB1, PLK2, PLPP1, PLPP5, PM20D2, PODN, POLG2, POLN, POLR2J3, POSTN, PPP1R3C, PRC1, PRELP, PRG4, PROCR, PRR4, PRRG4, PRSS35, PRXL2A, PSAT1, PTER, PTGER4, PTGES, PTGIS, PTPN22, PTTG1, PXYLP1, QPCT, RAB3B, RABGAP1, RAC3, RAET1G, RAMP2, RANBP3L, RASD1, RBM3, RBP4, RELT, RGPD3, RGPD4, RIPK2, RPL11, RPL17, RPL26, RPL36A, RPL36A-HNRNPH2, RPL37, RPL39, RPS21, RPS27, RPS29, RPS7, RRAD, RSPO3, RSRP1, RUNX2, S100A1, S100A2, S100B, SAMD11, SAMD9, SCARF2, SCML1, SCN1B, SCRG1, SELENBP1, SELENON, SEMA4A, SEMA5A, SEMA7A, SERPINA1, SERPINA3, SERPINA5, SERPINE2, SERPINI1, SERTAD1, SFRP1, SFRP2, SGK1, SH3PXD2A, SHMT2, SLC16A4, SLC1A3, SLC1A5, SLC20A1, SLC25A44, SLC2A4RG, SLC38A3, SLC5A3, SLC6A9, SLC7A11, SMKR1, SMOC2, SMYD3, SNRNP35, SOCS1, SOD3, SORCS2, SOX11, SOX5, SOX9, SPAG4, SPINT2, SPOCD1, SPRYD4, SPSB1, SREBF2, SRGN, SRPX2, SRSF5, ST8SIA1, STAB1, STC2, STEAP3, STK17B, STMN3, STXBP5, SVEP1, SYT7, TAGLN, TBC1D10A, TCTA, TENT5C, TFPI, TGFBI, TLE4, TMEM100, TMEM158, TMEM255B, TMEM26, TMEM50B, TNFAIP6, TNFAIP8, TNFRSF11B, TNFRSF18, TNFRSF19, TPM2, TPX2, TRAF5, TRIB3, TRIM47, TSPAN6, TSPAN9, TSTD1, TTYH3, TUBB3, TXNIP, TYMS, UCHL1, UQCC5, VAMP8, WDR83OS, WNT7B, WWTR1, ZFP36, ZNF136, ZNF608

Column: ADHM-14-0-s002.xlsx-Bulk_Co_culture_st_vs_dyn-GeneId
Genes (441): A1BG, ACKR3, ACTA2, ADRA2A, AKR1B1, AKR1C1, AKR1C2, AKR1C3, AKT1, ALPL, ANGPTL4, ANGPTL7, ANK2, ANKRD10, ANKRD42, AOC2, AOX1, APBB1IP, APOD, APOE, ARHGAP29, ARRDC3, ASPM, ASPN, ATF3, AVIL, BARX1, BCL6, BGLAP, BIRC3, BIRC5, BMAL1, BMP2, BOLA2, BST2, BTBD6, BTG2, C1QTNF8, C2, C2CD4A, C2CD4B, C3AR1, C5AR2, CADM1, CAPS, CBR3, CBX4, CCN5, CCN6, CCNB1, CCNB2, CCNE1, CCNY, CD74, CD79B, CD83, CDC20, CDK1, CDK2AP1, CDKN1B, CDKN3, CDO1, CDYL2, CEMIP, CENPF, CENPW, CEP55, CFAP210, CFB, CGNL1, CHAC1, CHAD, CHI3L1, CHI3L2, CHN1, CHST2, CILP2, CITED2, CLIC3, CLU, CNKSR3, CNMD, CNPY3, COL10A1, COL11A2, COL1A1, COL1A2, COL2A1, COL3A1, COL4A2, COL5A1, COL9A1, COL9A3, COLEC12, COMP, CPB1, CPEB2, CPEB4, CPXM2, CREB3L1, CREB5, CREBRF, CRTC2, CSGALNACT1, CST6, CTHRC1, CTSH, CXCL1, CYTL1, DAPL1, DDIT3, DDIT4, DEDD2, DENND2D, DHRS3, DNAJB4, DNALI1, DNM3, DOK1, DSEL, DUSP1, DUSP10, DUSP2, DUSP5, DVL1, DYRK3, ECRG4, EDEM1, EFCAB13, EFNB2, EGR1, ELN, EPSTI1, EPYC, F13A1, FAAH, FABP3, FAIM2, FAM20A, FAM43A, FAT3, FAXDC2, FBLN2, FBXO2, FBXO30, FGD4, FGF18, FGF7, FGFBP2, FHL2, FILIP1L, FJX1, FLNA, FOS, FOSB, FOSL1, FOXM1, FOXQ1, FRZB, FSCN3, FST, FXYD2, FXYD6, FXYD6-FXYD2, FZD1, G0S2, GAL3ST4, GALE, GALNT15, GAS6, GASK1B, GCHFR, GCNA, GCNT1, GDF6, GJC1, GK, GLDN, GLIPR1, GOLGA8N, GPM6B, GPR183, GPRC5C, GPRIN3, GPX3, GSPT2, GTSE1, GXYLT2, GYPC, GZF1, H1-0, H1-10, H1-2, H1-4, H2AC6, H4C14, H4C3, HACD4, HLA-B, HLA-DMA, HMCN1, HMGB3, HMGN2, HNRNPA1L3, HSPE1-MOB4, IBSP, ICAM1, ICAM2, ID1, IER5L, IFI27, IFIT3, IGFBP2, IGFBP6, IL11, IL18R1, IL6R, INPP5A, INSC, IRF1, IRF2, IRS2, ISCA2, ISG20, ISYNA1, ITGB2, ITM2A, ITPKC, JDP2, JUN, KCNK15, KIAA0408, KIAA1217, KIAA1549L, KIF18A, KLF10, KLF2, KLHL21, KLHL9, KMT5A, LGALS1, LGALS7, LGALS7B, LGALSL, LIF, LIMS2, LOXL4, LRRC15, LRRN4CL, LSMEM1, LTBP2, MAD2L1, MAFB, MAFG, MAP2K3, MARCHF3, MAT2A, MAZ, MBD2, MCL1, MED7, MEDAG, MEOX2, MFAP5, MFGE8, MGP, MIDEAS, MIDN, MLF1, MME, MMP11, MRGPRF, MSMP, MUC12, MYBL1, NAMPT, NCS1, NDRG2, NEK10, NPR3, NTM, NUSAP1, OSER1, PANX3, PBK, PBX3, PCDH10, PCF11, PCLAF, PCOLCE2, PCSK1, PDXP, PEG10, PENK, PER2, PGAM4, PHEX, PIK3R1, PLA2G2A, PLAAT4, PLEKHF1, PLEKHM2, PLIN2, PLK2, PLK3, PLTP, PM20D2, POLR2J2, POLR2J3, PPARGC1A, PPP1R3C, PRC1, PRDM1, PRR11, PRR4, PSMB9, PSMC3IP, PTGDS, PTGER2, PTGER4, PTK7, PTTG1, QPRT, RAB11FIP4, RAB12, RAC3, RANBP3L, RASD1, RBM3, RBM34, RCAN1, RCAN2, RHOB, RHOU, RILPL1, RND2, RNF103-CHMP3, RPL17, RPL36A, RPL36A-HNRNPH2, RPL37, RPL37A, RPL38, RPS10-NUDT3, RPS17, RPS21, RPS27, RPS29, RRAD, RRM2, RSRP1, RUNX2, S100A1, S100B, S100P, SAA1, SAMD9, SCARF2, SCIN, SCRG1, SEC14L1, SEC61G, SELENBP1, SELENON, SELENOP, SEPHS2, SERPINA1, SERPINA5, SERPINE1, SERPINE2, SERPINI1, SERTAD1, SESN2, SFRP1, SIX4, SLC12A2, SLC14A1, SLC1A3, SLC26A4, SLC2A4RG, SLPI, SNORC, SNRNP35, SOD3, SORCS2, SOX11, SPDYA, SPINT2, SPON2, SPP1, SPSB1, SRPX, SRPX2, SRSF5, ST20-MTHFS, ST6GAL1, SYT11, SYT7, TACC3, TAFA5, TAGLN, TENT4A, TENT5A, TGFA, TGFBI, TGFBR3, TGIF2-RAB5IF, THBS1, THBS2, TK1, TLE4, TMEM100, TMEM102, TMEM158, TMEM255B, TMEM67, TNFAIP3, TNFRSF4, TNFRSF6B, TOP2A, TRIM47, TRIM73, TSPAN13, TSPAN6, TSTD1, TUBA1A, TUBA4A, TYMS, UHRF1, UQCC5, USP51, VEGFB, XAF1, ZBED3, ZBTB16, ZCCHC14, ZNF136, ZNF217, ZNF397, ZNF641, ZNRF2

Column: ADHM-14-0-s002.xlsx-Bulk_Co_culture_st_vs_dyn-Symbol
Genes (452): A1BG, ACKR3, ACTA2, ADRA2A, AKR1B1, AKR1C1, AKR1C2, AKR1C3, AKT1, ALPL, ANGPTL4, ANGPTL7, ANK2, ANKRD10, ANKRD42, AOC2, AOX1, APBB1IP, APOD, APOE, ARHGAP29, ARRDC3, ASPM, ASPN, ATF3, AVIL, B2M, BARX1, BCL6, BGLAP, BIRC3, BIRC5, BMAL1, BMP2, BOLA2, BST2, BTBD6, BTG2, C1QTNF8, C2, C2CD4A, C2CD4B, C3AR1, C5AR2, CADM1, CAPS, CBR3, CBX4, CCN5, CCN6, CCNB1, CCNB2, CCNE1, CCNY, CD74, CD79B, CD83, CDC20, CDK1, CDK2AP1, CDKN1B, CDKN3, CDO1, CDYL2, CEMIP, CENPF, CENPW, CEP55, CFAP210, CFB, CGNL1, CHAC1, CHAD, CHI3L1, CHI3L2, CHN1, CHST2, CILP2, CITED2, CLIC3, CLU, CNKSR3, CNMD, CNPY3, COL10A1, COL11A2, COL1A1, COL1A2, COL2A1, COL3A1, COL4A2, COL5A1, COL6A2, COL6A3, COL9A1, COL9A3, COLEC12, COMP, CPB1, CPEB2, CPEB4, CPXM2, CREB3L1, CREB5, CREBRF, CRTC2, CSGALNACT1, CST6, CTHRC1, CTSH, CXCL1, CYTL1, DAPL1, DDIT3, DDIT4, DEDD2, DENND2D, DHRS3, DNAJB4, DNALI1, DNM3, DOK1, DSEL, DUSP1, DUSP10, DUSP2, DUSP5, DVL1, DYRK3, ECRG4, EDEM1, EFCAB13, EFNB2, EGR1, ELN, EPSTI1, EPYC, F13A1, FAAH, FABP3, FAIM2, FAM20A, FAM43A, FAT3, FAXDC2, FBLN2, FBXO2, FBXO30, FGD4, FGF18, FGF7, FGFBP2, FHL2, FILIP1L, FJX1, FLNA, FOS, FOSB, FOSL1, FOXM1, FOXQ1, FRZB, FSCN3, FST, FXYD2, FXYD6, FXYD6-FXYD2, FZD1, G0S2, GAL3ST4, GALE, GALNT15, GAS6, GASK1B, GCHFR, GCNA, GCNT1, GDF6, GJC1, GK, GLDN, GLIPR1, GOLGA8N, GPM6B, GPR183, GPRC5C, GPRIN3, GPX3, GSPT2, GTSE1, GXYLT2, GYPC, GZF1, H1-0, H1-10, H1-2, H1-4, H2AC18, H2AC19, H2AC6, H4C14, H4C3, HACD4, HLA-B, HLA-DMA, HMCN1, HMGB3, HMGN2, HNRNPA1L3, HSPE1-MOB4, IBSP, ICAM1, ICAM2, ID1, IER5L, IFI27, IFIT3, IGFBP2, IGFBP6, IL11, IL18R1, IL6R, INPP5A, INSC, IRF1, IRF2, IRS2, ISCA2, ISG20, ISYNA1, ITGB2, ITM2A, ITPKC, JDP2, JUN, KCNK15, KIAA0408, KIAA1217, KIAA1549L, KIF18A, KLF10, KLF2, KLHL21, KLHL9, KMT5A, LGALS1, LGALS7, LGALS7B, LGALSL, LIF, LIMS2, LOXL4, LRRC15, LRRN4CL, LSMEM1, LTBP2, MAD2L1, MAFB, MAFG, MAP2K3, MARCHF3, MAT2A, MAZ, MBD2, MCL1, MED7, MEDAG, MEOX2, MFAP5, MFGE8, MGP, MIDEAS, MIDN, MLF1, MME, MMP11, MRGPRF, MSMP, MUC12, MYBL1, NAMPT, NCS1, NDRG2, NEK10, NPM1, NPR3, NTM, NUSAP1, OSER1, PANX3, PBK, PBX3, PCDH10, PCF11, PCLAF, PCOLCE2, PCSK1, PDGFRA, PDXP, PEG10, PENK, PER2, PGAM4, PHEX, PIK3R1, PLA2G2A, PLAAT4, PLEKHF1, PLEKHM2, PLIN2, PLK2, PLK3, PLTP, PM20D2, POLR2J2, POLR2J3, PPARGC1A, PPP1R3C, PRC1, PRDM1, PRR11, PRR4, PSMB9, PSMC3IP, PTGDS, PTGER2, PTGER4, PTK7, PTTG1, QPRT, RAB11FIP4, RAB12, RAC3, RANBP3L, RASD1, RBM3, RBM34, RCAN1, RCAN2, RHOB, RHOU, RILPL1, RND2, RNF103-CHMP3, RPL11, RPL17, RPL26, RPL36A, RPL36A-HNRNPH2, RPL37, RPL37A, RPL38, RPL5, RPS10-NUDT3, RPS17, RPS21, RPS27, RPS29, RPS7, RRAD, RRM2, RSRP1, RUNX2, S100A1, S100B, S100P, SAA1, SAMD9, SCARF2, SCIN, SCRG1, SEC14L1, SEC61G, SELENBP1, SELENON, SELENOP, SEPHS2, SERPINA1, SERPINA5, SERPINE1, SERPINE2, SERPINI1, SERTAD1, SESN2, SFRP1, SIX4, SLC12A2, SLC14A1, SLC1A3, SLC26A4, SLC2A4RG, SLPI, SNORC, SNRNP35, SOD3, SORCS2, SOX11, SPDYA, SPINT2, SPON2, SPP1, SPSB1, SRPX, SRPX2, SRSF5, ST20-MTHFS, ST6GAL1, SYT11, SYT7, TACC3, TAFA5, TAGLN, TENT4A, TENT5A, TGFA, TGFBI, TGFBR3, TGIF2-RAB5IF, THBS1, THBS2, TK1, TLE4, TMEM100, TMEM102, TMEM158, TMEM255B, TMEM67, TNFAIP3, TNFRSF4, TNFRSF6B, TOP2A, TRIM47, TRIM73, TSPAN13, TSPAN6, TSTD1, TUBA1A, TUBA4A, TYMS, UHRF1, UQCC5, USP51, VEGFB, XAF1, ZBED3, ZBTB16, ZCCHC14, ZNF136, ZNF217, ZNF397, ZNF641, ZNRF2

Column: ADHM-14-0-s002.xlsx-Cocu_Cluster_1_st_vs_dyn-GeneId
Genes (302): ABL2, ADAMTS5, ADIRF, ADM2, ADPRHL1, ADRA2A, AKR1B1, AKT1, ANGPT1, ANGPTL7, ANKRD10, ANKRD37, ANKRD42, APOD, ARC, ARG2, ARHGAP22, ARRDC3, ASNS, ASPN, ATOH8, BARX1, BCL6, BHLHE40, BMP1, BMP2, BPGM, BTG2, C2CD4A, C2CD4B, C3AR1, C5AR2, CADM1, CAMTA2, CBX4, CCDC80, CCNE1, CCNY, CD81, CD83, CDCA2, CDKN2B, CFAP210, CHAC1, CHAD, CILP2, CITED2, CNMD, COL10A1, COL12A1, COL1A1, COL1A2, COL3A1, COL5A1, COL8A1, COL9A3, COMP, CPB1, CREB5, CTH, CXCL1, CXCL2, CXCL3, CXCL8, CYTL1, DDIT3, DDIT4, DENND3, DGKI, DNAJB4, DPT, DSE, DSEL, DUSP1, DUSP2, DYRK3, ECM2, EFEMP1, ELN, ELOVL6, EPSTI1, ERO1B, ERRFI1, ETS1, ETV1, EVI2A, EVL, EZH2, FABP3, FAM117A, FAM133A, FBXO2, FBXO30, FBXO32, FGD4, FGF18, FHL2, FKBP10, FOXQ1, FST, FSTL1, FXYD1, FXYD2, FXYD6, FXYD6-FXYD2, GADD45G, GALNT9, GAS6, GCHFR, GCNA, GJC1, GPX3, GREM1, GXYLT2, GZF1, H1-0, H1-10, H1-2, H1-3, H1-4, H2AC6, H2AX, H4C3, HEXIM1, HLA-DRA, HNRNPA1L3, HS3ST3B1, HSPA1A, HSPA1B, IBSP, ID1, IFI27, IFI44L, IFI6, IFIT1, IFIT3, IFITM2, IGF1, IGF2, IL11, IL33R, ING2, INTS2, INTS6, IRF1, IRF7, IRS2, ISG15, ISG20, ITGA11, ITGB2, IVNS1ABP, JDP2, KCTD9, KIAA1217, KLF10, KLF2, KLRD1, LDLRAD4, LMCD1, LOX, LSMEM1, LTBP2, MAP2K3, MBD2, MEDAG, MGP, MIDEAS, MMP3, MMP7, MRPS18A, MSMP, MT1G, MUC12, MX1, MYBL1, MYLIP, MYOF, NABP1, NBPF19, NDRG2, NEK10, NEXN, NFKBIE, NID1, NINJ1, NPR3, NR1D1, NREP, NXF1, OGN, P3H2, PAPPA, PCDH9, PCF11, PDGFRL, PEG10, PENK, PER1, PIEZO2, PLK2, PLK3, POLG2, POLR2J3, PPP1R14C, PRG4, PRR4, PRSS23, PSMB9, PSPH, PTGDS, PTGER2, PTGER4, PTN, PTX3, RAB12, RANBP3L, RASD1, RBBP6, RBM3, RDH10, RGS16, RNF144B, RPAP1, RPL17, RPL36A, RPL36A-HNRNPH2, RPL37, RPL37A, RPL38, RPL39, RPL41, RPS10-NUDT3, RPS17, RPS27, RPS29, RRAD, RSRP1, S100A1, S100A4, SAMD11, SCUBE2, SEMA3A, SEMA3C, SEMA3E, SERPINA1, SERPINA5, SERPINE2, SERPINF1, SERTAD4, SESN2, SEZ6L2, SGK1, SIX4, SLC12A2, SLC29A1, SLC2A4RG, SLC38A2, SLC40A1, SNAI1, SOD3, SOX11, SPP1, SRSF5, STEAP4, STK17B, SVEP1, TAC1, TENM4, TENT5A, TES, THBS1, THBS2, TIMM22, TLE4, TM4SF1, TMEM100, TMEM106A, TMEM150C, TMEM255B, TMEM64, TNC, TNFAIP3, TNFRSF11B, TNFRSF1B, TOE1, TPX2, TRIB3, TRIM47, UQCC5, USP36, VCAM1, VCAN, VEGFA, VEGFB, VEGFC, WEE1, XAF1, ZNF217, ZNF331, ZNF670, ZSWIM6

Column: ADHM-14-0-s002.xlsx-Cocu_Cluster_1_st_vs_dyn-Symbol
Genes (309): ABL2, ADAMTS5, ADIRF, ADM2, ADPRHL1, ADRA2A, AKR1B1, AKT1, ANGPT1, ANGPTL7, ANKRD10, ANKRD37, ANKRD42, APOD, ARC, ARG2, ARHGAP22, ARRDC3, ASNS, ASPN, ATOH8, BARX1, BCL6, BHLHE40, BMP1, BMP2, BPGM, BTG2, C2CD4A, C2CD4B, C3AR1, C5AR2, CADM1, CAMTA2, CBX4, CCDC80, CCNE1, CCNY, CD81, CD83, CDCA2, CDKN2B, CFAP210, CHAC1, CHAD, CILP2, CITED2, CNMD, COL10A1, COL12A1, COL1A1, COL1A2, COL3A1, COL5A1, COL6A2, COL8A1, COL9A3, COMP, CPB1, CREB5, CTH, CXCL1, CXCL2, CXCL3, CXCL8, CYTL1, DDIT3, DDIT4, DENND3, DGKI, DNAJB4, DPT, DSE, DSEL, DUSP1, DUSP2, DYRK3, ECM2, EFEMP1, ELN, ELOVL6, EPSTI1, ERO1B, ERRFI1, ETS1, ETV1, EVI2A, EVL, EZH2, FABP3, FAM117A, FAM133A, FBXO2, FBXO30, FBXO32, FGD4, FGF18, FHL2, FKBP10, FOXQ1, FST, FSTL1, FXYD1, FXYD2, FXYD6, FXYD6-FXYD2, GADD45G, GALNT9, GAS6, GCHFR, GCNA, GJC1, GPX3, GREM1, GXYLT2, GZF1, H1-0, H1-10, H1-2, H1-3, H1-4, H2AC18, H2AC19, H2AC6, H2AX, H4C3, HEXIM1, HLA-DRA, HNRNPA1L3, HS3ST3B1, HSPA1A, HSPA1B, IBSP, ID1, IDH2, IFI27, IFI44L, IFI6, IFIT1, IFIT3, IFITM2, IGF1, IGF2, IL11, IL33R, ING2, INTS2, INTS6, IRF1, IRF7, IRS2, ISG15, ISG20, ITGA11, ITGB2, IVNS1ABP, JDP2, KCTD9, KIAA1217, KLF10, KLF2, KLRD1, LDLRAD4, LMCD1, LOX, LSMEM1, LTBP2, MAP2K3, MBD2, MEDAG, MGP, MIDEAS, MMP3, MMP7, MRPS18A, MSMP, MT1G, MUC12, MX1, MYBL1, MYLIP, MYOF, NABP1, NBPF19, NDRG2, NEK10, NEXN, NFKBIE, NID1, NINJ1, NPR3, NR1D1, NREP, NXF1, OGN, P3H2, PAPPA, PCDH9, PCF11, PDGFRL, PEG10, PENK, PER1, PIEZO2, PLK2, PLK3, POLG2, POLR2J3, PPP1R14C, PRG4, PRR4, PRSS23, PSMB9, PSPH, PTGDS, PTGER2, PTGER4, PTN, PTX3, RAB12, RANBP3L, RASD1, RBBP6, RBM3, RDH10, RGS16, RNF144B, RPAP1, RPL11, RPL17, RPL26, RPL36A, RPL36A-HNRNPH2, RPL37, RPL37A, RPL38, RPL39, RPL41, RPS10-NUDT3, RPS17, RPS27, RPS29, RPS7, RRAD, RSRP1, S100A1, S100A4, SAMD11, SCUBE2, SEMA3A, SEMA3C, SEMA3E, SERPINA1, SERPINA5, SERPINE2, SERPINF1, SERTAD4, SESN2, SEZ6L2, SGK1, SIX4, SLC12A2, SLC29A1, SLC2A4RG, SLC38A2, SLC40A1, SNAI1, SOD3, SOX11, SPP1, SRSF5, STEAP4, STK17B, SVEP1, TAC1, TENM4, TENT5A, TES, THBS1, THBS2, TIMM22, TLE4, TM4SF1, TMEM100, TMEM106A, TMEM150C, TMEM255B, TMEM64, TNC, TNFAIP3, TNFRSF11B, TNFRSF1B, TOE1, TPX2, TRIB3, TRIM47, UQCC5, USP36, VCAM1, VCAN, VEGFA, VEGFB, VEGFC, WEE1, XAF1, ZNF217, ZNF331, ZNF670, ZSWIM6

Column: ADHM-14-0-s002.xlsx-Cocu_Cluster_2_st_vs_dyn-GeneId
Genes (57): AKR1C2, APOD, APOE, AQP5, ARC, ATF3, BTG2, C2CD4B, CD24, COMP, CPB1, CREB5, CRYGS, CXCL1, CXCL2, CXCL3, DUSP2, FXYD1, GADD45B, H1-2, HES4, HLA-DRB1, HOPX, HSD11B1, ID1, IGFBP3, IGFBP5, IL11, IL13RA2, IRF1, KCNK15, KLF2, LIF, MIDN, MMP7, MT1F, MYOC, PLA2G2A, PPP1R3C, PRG4, PRICKLE1, RASD1, RHOB, RPL36A-HNRNPH2, RRAD, S100B, SAA1, SFRP1, SLPI, SMOC2, SPP1, TAC1, TENT5A, UCHL1, UQCC5, ZBED3, ZNF331

Column: ADHM-14-0-s002.xlsx-Cocu_Cluster_2_st_vs_dyn-Symbol
Genes (58): AKR1C2, APOD, APOE, AQP5, ARC, ATF3, BTG2, C2CD4B, CD24, COMP, CPB1, CREB5, CRYGS, CXCL1, CXCL2, CXCL3, DUSP2, FXYD1, GADD45B, H1-2, HES4, HLA-DRB1, HOPX, HSD11B1, ID1, IGFBP3, IGFBP5, IL11, IL13RA2, IRF1, KCNK15, KLF2, LIF, MIDN, MMP7, MT1F, MYOC, PLA2G2A, PPP1R3C, PRG4, PRICKLE1, RASD1, RHOB, RPL36A-HNRNPH2, RPS7, RRAD, S100B, SAA1, SFRP1, SLPI, SMOC2, SPP1, TAC1, TENT5A, UCHL1, UQCC5, ZBED3, ZNF331

Column: ADHM-14-0-s002.xlsx-Cocu_Cluster_3_st_vs_dyn-GeneId
Genes (150): ACKR3, ADRA2A, AKR1C3, AKT1, ANKRD10, ASPN, ATAD5, ATP1B1, BARX1, BCL6, BTG2, BTG3, C1QTNF7, C2CD4B, C5AR2, CBX4, CCL2, CCN2, CD74, CDK2AP1, CDKN2B, CEMIP, CHAC1, CHKA, CILP2, CITED2, CKB, CLEC18A, CLIC3, COL8A1, COMP, CPB1, CPEB2, CREBRF, CRIP1, CRYBG1, CYGB, DGKI, DNAJB4, DUSP1, DUSP2, DUSP5, ELN, ERF, ERRFI1, FABP3, FBXO2, FBXO30, FGFBP2, FILIP1L, FST, FXYD2, FXYD6, FXYD6-FXYD2, GADD45A, GCNA, GDF5, GXYLT2, GZF1, H1-2, H1-4, HES4, HLA-DMA, HSPA1A, HSPA1B, IBSP, ID1, IER5L, IFIT1, IGFBP2, IL11, IRS2, IRX3, JADE1, JDP2, KCNK15, KLF2, KLHL21, KLHL9, LOX, LOXL4, LTC4S, MAFG, MAP2K3, MATN3, MBD2, MGST1, MMP1, MMP13, MMP3, MMP7, MRGPRF, MSMP, MT1E, MT1M, MT1X, MT2A, MYLIP, NCOA7, NEK10, NFIL3, OSER1, OTUD1, PAPLN, PBX3, PCSK1N, PEG10, PENK, PHLDA1, PRELP, PRG4, PRRX2, PTX3, RAB12, RAMP1, RASD1, RBM3, RGS3, RHOB, RND2, RPL36A-HNRNPH2, RPL38, RPP38, RPS10-NUDT3, RPS17, RPS27, RPS29, RSRP1, S100A1, S100A2, SAA1, SELENOP, SERINC2, SERPINA3, SERPINA5, SERPINE2, SESN2, SFRP2, SFRP4, SNRNP35, SPP1, SPRY2, STEAP4, TENT5A, THBS1, TNFAIP3, TUBA1A, WTAP, ZNF267, ZNF670

Column: ADHM-14-0-s002.xlsx-Cocu_Cluster_3_st_vs_dyn-Symbol
Genes (155): ACKR3, ADRA2A, AKR1C3, AKT1, ANKRD10, ASPN, ATAD5, ATP1B1, BARX1, BCL6, BTG2, BTG3, C1QTNF7, C2CD4B, C5AR2, CBX4, CCL2, CCN2, CD74, CDK2AP1, CDKN2B, CEMIP, CHAC1, CHKA, CILP2, CITED2, CKB, CLEC18A, CLIC3, COL1A1, COL8A1, COMP, CPB1, CPEB2, CREBRF, CRIP1, CRYBG1, CYGB, DGKI, DNAJB4, DUSP1, DUSP2, DUSP5, ELN, ERF, ERRFI1, FABP3, FBXO2, FBXO30, FGFBP2, FILIP1L, FST, FXYD2, FXYD6, FXYD6-FXYD2, GADD45A, GCNA, GDF5, GXYLT2, GZF1, H1-2, H1-4, H2AC18, H2AC19, HES4, HLA-DMA, HSPA1A, HSPA1B, IBSP, ID1, IER5L, IFIT1, IGFBP2, IL11, IRS2, IRX3, JADE1, JDP2, KCNK15, KLF2, KLHL21, KLHL9, LOX, LOXL4, LTC4S, MAFG, MAP2K3, MATN3, MBD2, MGST1, MMP1, MMP13, MMP3, MMP7, MRGPRF, MSMP, MT1E, MT1M, MT1X, MT2A, MYLIP, NCOA7, NEK10, NFIL3, OSER1, OTUD1, PAPLN, PBX3, PCSK1N, PEG10, PENK, PHLDA1, PRELP, PRG4, PRRX2, PTX3, RAB12, RAMP1, RASD1, RBM3, RGS3, RHOB, RND2, RPL26, RPL36A-HNRNPH2, RPL38, RPP38, RPS10-NUDT3, RPS17, RPS27, RPS29, RPS7, RSRP1, S100A1, S100A2, SAA1, SELENOP, SERINC2, SERPINA3, SERPINA5, SERPINE2, SESN2, SFRP2, SFRP4, SNRNP35, SPP1, SPRY2, STEAP4, TENT5A, THBS1, TNFAIP3, TUBA1A, WTAP, ZNF267, ZNF670
